Paper: PMC9284748
Source: Rummagene, which extracts columns of genes from supplementary tables. Genes are given as human symbols even where the study used another organism, and not in the table's order.

Column: 12870_2022_3729_MOESM1_ESM.doc-3-Poplar; 12870_2022_3729_MOESM1_ESM.doc-3-Arabidopsis
Caption: all the members in the network could be identified with one member investigated [30, 3**1**]  Additional file 1: Supplementary Table 1. Query sequences of S6PDH, SDH and SOT. Supplementary Table 2. List of identified genes for S6PDH, SDH, and SOT gene families. Supplementary Table 3. Information of identified genes for S6PDH, SDH, and SOT gene families. Supplementary Table 4. Optimal codons for seven species
Genes (10): FLVCR2, GLYAT, SERPINA1, CAT, AGA, QPCT, GAA, TAT, TSHZ1, MPG

Column: 12870_2022_3729_MOESM1_ESM.doc-3-Mei
Genes (10): FBN2, TAT, CAT, SERPINA1, GAA, TSHZ1, GLYAT, QPCT, AGA, MPG
